Paper: PMC11540821
Gene lists read by software from the paper's tables and supplementary files (Rummagene). Names were converted to human gene symbols, whatever the organism studied; row order is not kept.

Column: Table1.docx-3-
Genes (65): ABTB2, ACOT9, ADAR, AGRN, ANKFY1, ATP10A, B2M, BAG1, BST2, CALHM6, CASP1, CASP4, CHMP5, CMPK2, CNP, DDX60, DHX58, DTX3L, EIF2AK2, EPSTI1, FBXO39, FBXO6, GBP2, GBP3, GBP4, GBP5, GBP6, GSDMD, HPSE, HSH2D, IFI35, IFI44, IFIH1, IFIT1, IFIT2, IFIT3, IFITM1, IFITM2, IFITM3, IRF1, IRF7, IRF9, ISG15, ISG20, LAP3, LCP2, LGALS3BP, LGALS9, LY6E, LY96, LYSMD2, MAP3K8, MLKL, MX1, MX2, OAS2, OAS3, PARP9, RIGI, RSAD2, RTP4, SIGLEC1, SPATS2L, USP18, ZBP1

Column: Table1.docx-3-3
Genes (64): C1QB, CCL2, CXCL10, FCGR1A, HERC5, HERC6, IFI27, IFI44L, IFI6, IFIT5, LAMP3, MS4A4A, MYD88, N4BP1, NOD1, NUB1, OAS1, OASL, PARP10, PARP12, PARP14, PDCD1LG2, PHF11, PLAC8, PLSCR1, PSMB8, PSMB9, PSME1, PSME2, RAB24, RNF114, RNF213, S100A8, S100A9, SAMD9L, SAMHD1, SAT1, SCARB2, SERPINB9, SERPING1, SLFN5, SOCS1, SOCS3, SP110, SP140, STAMBPL1, STAT1, STAT2, STAT3, TAP1, TDRD7, TMEM106A, TMEM140, TNFSF10, TRAFD1, TRIM21, TRIM25, UBE2L6, UNC93B1, VRK2, XAF1, ZC3HAV1, ZCCHC2, ZNFX1
